Source: Rummagene, which extracts columns of genes from supplementary tables. Genes are given as human symbols even where the study used another organism, and not in the table's order.

Genes (418): SRSF1, ORC3, HDAC1, MPDU1, SPCS2, RBBP4, AACS, RPL34, HNRNPUL1, EPHX1, ITGB1, AP1S1, SLC7A11, CTTN, VDAC2, PON3, PPP2R5C, CERS2, H1-3, RHOT2, PPA2, TKFC, LUC7L2, PLEKHG4, GYS1, YWHAB, TBC1D10B, TMED4, F11R, RPL28, TXN, PON1, DDX23, EIF2B1, DDX47, IFIT3, TMEM97, FGD1, RFC5, EIF2S3B, CLUH, SLC25A12, GRPEL1, MYH10, NEK9, EED, SACM1L, HSPA4L, HSPBP1, TMBIM6, ABCC4, NOC2L, IRF3, NBAS, AP3M1, ASCC2, STK26, CAMK2G, PDIA2, ATP6V1E1, PZP, ZNF425, GPAA1, LRCH1, QSOX2, MON2, SSR1, COPS6, MRPL44, NT5DC2, SEPHS1, EBP, EXOC8, ITGA6, TSPAN15, SNCG, COG2, SNTB1, HSPB1, EEF1E1, WDR18, BROX, XPO7, PGLS, LRATD2, PIK3C3, OSTC, SEC13, SCFD1, BRSK1, TMX2, MAPKAPK2, EIF6, SRSF7, HPS3, SAR1B, EIF5A2, ADD3, GMDS, TOMM70, CAPG, FLOT1, LIMS1, TFB2M, CUL5, YWHAG, ATP6V1B1, GEMIN5, NONO, GRK2, METTL13, SERPINB5, UBA3, SLC29A1, ATG9A, XPNPEP1, RHOC, SLC25A22, ARHGEF16, SDHB, TBC1D10C, ARMC10, TMPO, LPCAT2, COG7, CTBP1, PARP4, NUMA1, RPS28, TBC1D15, HLA-C, ABCG1, RAB6B, HP1BP3, DCUN1D5, DDX27, GOLGA2, SLC25A4, GPRC5A, COG4, PKP4, EXOC7, GYS2, TMEM68, THOC2, KRT77, DDX56, LPCAT4, ELAVL1, MYOF, MRPS31, CAB39, TCEA1, GGCX, DSP, EI24, RP2, TUBA1C, LACTB2, UBAP2L, SF3B2, SLC35A2, GAPVD1, ZMYM4, COQ8B, RTN3, ANKFY1, PRKD2, PGK1, H1-10, PIK3C2A, ATP5PO, ALDH2, GPATCH1, CEPT1, TMEM165, DMRTA1, CUL2, SLC27A4, SQLE, ZMPSTE24, NCAPG, H2AC4, GCLM, USP39, CPOX, LSG1, SNX2, HSPA14, EIF3H, DERA, ILKAP, IDI1, XPO6, CDC73, MT-ND2, GALNT3, FH, AGO2, PRPSAP1, FBXL18, EXOC5, EPHA2, IRAK1, OSBPL8, BYSL, DDX49, CARMIL1, CAMK2B, OXA1L, ADH5, CRMP1, PCLO, PCBP3, TRMT5, GHITM, TMED9, VAMP7, WLS, HELZ2, KEAP1, PPP4R1, NOC3L, RPS29, H4C1, NLN, ACAD8, KNTC1, CLIP1, IHO1, PRMT5, FKBP4, AGK, SLC25A13, EZR, NCEH1, CORO2A, DNAJB1, DHX29, CTNNBL1, MOB1A, AIFM2, MAGED2, KHDRBS1, VAV2, PRKCI, HRG, SCFD2, RHPN2, HDAC4, TMEM87A, FBLL1, SEC23IP, TARS2, SNRPA1, VDAC3, AARS2, PELP1, TMC4, VPS50, BCCIP, CUL3, FOCAD, STAG2, WDR82, COG1, TMTC3, RAB11A, CTSD, GNL1, DPP4, VPS36, RPL36AL, PPP1CA, ASAP2, OGDH, YWHAH, SDAD1, ABCD1, MED1, PGAM5, STXBP3, ORC4, ATG3, AP2S1, SLC25A19, EFHD2, NDUFS1, PSMD1, DNAJC3, COPS5, EFL1, CANX, RPS17, MTPAP, SMAD2, CIAO1, TOR4A, ATAD3B, HK2, PLA2G4A, TST, HDLBP, GDI2, ATAD3A, EARS2, IFIT1, CD5, MRE11, PES1, RABGAP1, NDUFV1, VPS11, TTLL12, ITGB4, ACSL1, HDDC2, DNAJA2, IFIT2, DERL1, CDIPT, LMAN1, RPL8, CORO1B, BRIX1, GTF2H2C, DIAPH2, MT-CO2, RFT1, IPO8, FDPS, PPP6R1, NUP54, ALG3, AP1G2, SETX, AIMP1, OPA1, MRPL38, USP7, INTS5, ALDH3A2, PEX14, TMEM214, INTS11, ELP3, MTMR14, TMEM245, GLT8D1, VCL, TMEM63A, DNA2, DPYSL2, ZC3HAV1, SNRPE, MTCH2, DAD1, BUB3, TUBB2B, SLC12A5, FMR1, DGAT1, ARVCF, ARHGAP18, MYLK4, PPAT, CHUK, TXNDC5, KRT17, SYMPK, MIPEP, VIL1, PI4KA, TBC1D9, UGT1A3, RPL39, CD63, YARS2, RAE1, CACNG6, P4HB, PRKAA1, MCCC1, SND1, PHLDA1, EIF3I, RB1, SPTLC1, UCHL5, RPTOR, EIF4A2, CDK6, GTPBP1, ARHGEF5, LDAH, SCAMP4, UPF2, CPNE3, MINDY1, RFC1, FIGNL1, ITPR1, CDK5, PARS2, ELMOD2, UPF1, CHTF18, NUP88, PRDX5, FANCI, FRY, RHEB, MRPS34, RPS27A, BGN, RCE1, HBG1, GAPDHS
Column: Table_7.xlsx-result-PDIA2-IGG-liusiyuanchli--Unnamed_3
Caption: Figure 3A insert and a total of 420 proteins were coimmunoprecipitated with PDIA2 ( **Supplement Table S7**)  Click here for additional data file

Genes (7): GAPDH, PDIA5, P4HB, PDIA2, PDIA6, PDIA3, PDIA4
Column: Table_3.docx-0-Name
Caption: was carried out using a TransGen qPCR kit. The specific primers were shown in **Supplement Table S3**  Click here for additional data file

Paper: PMC9289542
